Paper: PMC9317663
Gene lists read by software from the paper's tables and supplementary files (Rummagene). Names were converted to human gene symbols, whatever the organism studied; row order is not kept.

Column: cells-11-02138.nxml--Gene
Caption: The results of the performed immunofluorescent staining of hepatic cell markers (**Table 6**)  Phenotypic characterisation of hAECs in control culture (C) and differentiating cultures (EGF, HGF) based on the percentage change in gene expression and the number of cells expressing the relevant proteins—markers of hepatoblasts, hepatocytes, and cholangiocytesTime Point Protein/GeneALBAlbuminAFPAlpha-fetoproteinCYP3A4CYP7A1GSTA1GSTP1Cytokeratin 7
Genes (16): AFP ALB CYP3A4 CYP7A1 DES EN2 GAPDH GSTA1 GSTP1 HNF4A POLR2A POU5F1 PPIA PTPRC SOX17 SOX2
